Paper: PMC12643769
Source: Rummagene, which extracts columns of genes from supplementary tables. Genes are given as human symbols even where the study used another organism, and not in the table's order.

Column: medi-104-e45619-s001.xlsx-Table_S1-Unnamed_15; medi-104-e45619-s001.xlsx-Table_S2-Unnamed_7; medi-104-e45619-s001.xlsx-heterogeneity-Unnamed_8
Genes (15): ABCB1, CYP1B1, DPP4, EGF, ENPP1, ERBB2, HSD17B3, IFNG, IL1B, LDHA, MAP3K8, MTOR, NQO1, PAM, SGK1
